Source: Rummagene, which extracts columns of genes from supplementary tables. Genes are given as human symbols even where the study used another organism, and not in the table's order.

Genes (99): TOR4A, DEFB127, GIPC3, TRIM48, B3GALT6, KRT7, UGT1A6, IFIT2, YPEL2, GJB3, HM13, SFXN1, ANP32B, TRIM64, C12orf60, MED28, CISD1, SACK1B, FAHD1, ZMPSTE24, TMEM14C, POLR2C, TLNRD1, SIGLEC16, ZDHHC13, PLEKHF2, GMCL1, CYP4F3, MME, EMC10, CRTAM, PRAMEF1, CD52, MGST1, FOXD4L1, PAQR8, OR5L1, H4C3, PRKAR1A, PPP2R2D, MFF, MANEA, RAB21, EED, PLEKHM2, GPR141, DNASE2B, CD36, PARM1, GZMM, MTURN, CDKN2C, IFIT3, REEP6, ASB1, MRPS26, OR8D4, OR4C15, UTP23, EXOC3, CCL13, OR5H1, BRK1, TGIF1, RPUSD2, CUL5, ATP6V0D2, GNA15, IFNL1, RTP4, FCER1A, MRGBP, RP1, MS4A2, GOSR2, WTIP, ART1, PCDHB10, POMT1, MRPS6, SMDT1, OMP, ATP6V0A2, KRTAP12-3, MAS1, CYP4Z1, KRTAP10-10, YIPF4, C1orf21, CPA3, HMGB4, SDHAF1, DNAJB11, CCL11, PABIR1, MPHOSPH8, CREB5, CFAP221, MYC
Column: pone.0050938.s011.xlsx-Table_S4-Unnamed_26
Caption: the probe sequence nor by a low imputation quality of the SNPs (Figure S6, **Table S4**)  Association results of SNPs in probe analysis with p-value<0.05. (XLSX)  Click here for additional data file

Paper: PMC3517598
